Paper: PMC7196260
Gene lists read by software from the paper's tables and supplementary files (Rummagene). Names were converted to human gene symbols, whatever the organism studied; row order is not kept.

Column: jcav11p4081.nxml--Unnamed_0
Caption: The expression rates of PLIN1 (P<0.001), PLIN2 (P=0.03**4**)  Immunohistochemical expression of the perilipins in subtypes of liposarcomaPLIN1-++++++PLIN2PLIN3PLIN4PLIN5
Genes (5): PLIN1, PLIN2, PLIN3, PLIN4, PLIN5
